Paper: PMC7272597 (part 2 of 2)
Gene lists read by software from the paper's tables and supplementary files (Rummagene). Names were converted to human gene symbols, whatever the organism studied; row order is not kept.

Column: Data_Sheet_1.xlsx-Table_S5-Unnamed_1
Caption: in the ETEC F4ac infected samples, and 15,799 (33.66%) in the uninfected control samples (**Table S1**)  Click here for additional data file
Genes (707): ABCC8 ABHD11 ABHD17C ACAP1 ACE2 ACTN2 ACTN3 ADAD1 ADAMTSL4 ADARB1 ADARB2 ADHFE1 ADPGK ADPRH ADRA2C AGPAT1 AGPAT4 AK1 AKAP12 AKR1E2 ANHX ANKHD1 ANKRD37 ANKRD49 ANKS1A ANKS3 ANXA9 APBA2 APEX2 APLP2 APOB APOM AQP7 ARF4 ARHGAP11A ARHGAP26 ARL6IP4 ARMC3 ARRB1 ASAP2 ASB7 ASB9 ASL ASTE1 ATF6B ATL2 ATP13A3 ATP2B2 ATP2B3 ATP5F1E ATXN1L AVP AVPI1 B4GALNT1 B4GALT7 BACE1 BAG1 BAG6 BAIAP3 BAP1 BBC3 BBS7 BCAN BCAP31 BCL2L11 BCL6B BEST2 BHLHE40 BLOC1S1 BMI1 BMP8A BMPER BNIP3L BOK BPHL BRCC3 BTBD1 BUD31 C1QTNF4 C2CD4B CA9 CABLES2 CACNG6 CALCOCO2 CALHM2 CAMP CARS1 CASP6 CATSPERZ CBR3 CCDC116 CCDC157 CCDC33 CCDC85B CCL19 CCR7 CDCA2 CDK9 CEBPD CEP43 CFAP46 CHAT CHD3 CHD5 CHLSN CHMP5 CHRAC1 CHRM4 CHRND CHST13 CIBAR2 CINP CLDN8 CLK2 CLN5 CLOCK CLTC CLU CMC4 CNGA4 CNNM2 CNTROB COG8 COL15A1 COL22A1 COMMD4 COMMD5 COQ6 CORO2B CPEB2 CPLANE2 CPNE1 CPSF4 CREB1 CREG1 CSGALNACT1 CSRNP1 CST11 CSTF2 CTNNB1 CTSC CTSW CUEDC1 CYB561 CYB561D2 CYP39A1 CYTH1 DBNL DCAF6 DCAF7 DDX39A DDX56 DEFB128 DENND1C DENND2D DENND6A DGKD DHRS4 DLGAP1 DMRT2 DNAAF5 DND1 DOLK DOLPP1 DPH1 DPH3 DPM2 DPYS DRC8 DRD3 DTX4 DUSP26 DUSP4 DYDC1 DYDC2 DYNC1H1 DYNLT1 DYNLT2 DZANK1 E4F1 EAPP EARS2 EBPL ECSCR EDN3 EDNRB EEF1A2 EHD1 EIF2D EIF4A3 EIF4ENIF1 ELAVL1 ELK1 ELMO1 EN1 ENDOD1 ENDOV ENPP4 EPC2 ERFE ERN1 ERP44 ESAM ETNK2 EXOC6 EXOSC1 EZH1 FADS2 FAM171A2 FANCE FAS FBLN1 FBXL8 FBXO32 FBXO33 FBXO44 FBXW5 FES FEZF2 FFAR4 FKBP7 FLT4 FNDC3B FOXH1 FOXK1 FRMD4A FRMD5 FTL FXR2 FZR1 GAB3 GAPDH GAPDHS GARIN5A GATA2 GBA1 GCDH GDAP2 GEN1 GFRA3 GJB1 GNAI3 GNG10 GPAA1 GPR132 GPR153 GPR180 GPT GREM1 GRIN2D GSDMA GSDME GTPBP2 GUCY2D HACE1 HAUS7 HCCS HCN3 HDAC10 HECTD3 HES6 HIF1A HM13 HMGB2 HMGXB3 HMX1 HOMER3 HOXA11 HOXD10 HOXD3 HSD17B10 HSD17B14 HSPH1 HTT HYAL3 HYI ICAM4 ICAM5 IGSF8 IL10RA IL15 IL4R IL5 INO80B INSL3 INSRR IQSEC2 IRAK1BP1 IRF5 ISOC2 ITM2C IVNS1ABP IZUMO4 JAK2 JOSD2 JTB KASH5 KCNH6 KCNJ9 KCNK15 KCP KCTD9 KEAP1 KIF12 KIF17 KIF1A KIF1C KIF7 KLC2 KLF14 KLHDC7B KLHL21 KRT14 KRT85 KSR2 L1CAM LAMC1 LARGE2 LARS1 LENG9 LGR6 LHB LIG4 LIN7B LINGO3 LPAR2 LRATD2 LRCH3 LRIG3 LRP2BP LRRN4 LTO1 MAD2L2 MAGI3 MAK16 MAN1A2 MAP1LC3B MAP1S MAP3K21 MAP4K1 MARCHF8 MARVELD3 MAX MBLAC2 MBNL2 MBTPS1 MCM2 MCM8 MDC1 MED13 MED15 MED9 MEOX1 MGMT MLKL MMD MOG MOK MORF4L1 MOS MPC2 MPG MPP1 MPV17L2 MPZL1 MRPL14 MRPL38 MRS2 MSL3 MSMO1 MTA2 MTHFD2L MTHFSD MTIF3 MTNR1A MUC1 MYBL2 MYBPC3 MYL10 MYLIP MYO1F NANOS3 NAP1L5 NCAPH2 NCK2 NCKIPSD NCOR2 NDUFA6 NECAB1 NEURL4 NEUROG1 NFYC NHERF2 NKX1-1 NLRP12 NLRP7 NOXO1 NPC2 NPR1 NPW NR5A1 NRXN2 NSL1 NT5M NTNG2 NUDT17 NUDT5 NUF2 NUP155 NUP188 NUP54 NUP85 NXPH3 NXT1 ODF2L OGFOD2 OPLAH OPN1SW OR1F1 ORAI2 ORAI3 OSTM1 OTOP2 OTOS OTP OTUB1 OTUD4 OVCH2 OXNAD1 PABPC1L PACS1 PAK1IP1 PAK6 PATE3 PCBP2 PCDHGA6 PCOLCE2 PCYOX1L PEBP1 PEX16 PGAP3 PGM3 PGP PHAX PHC1 PHF7 PHPT1 PI16 PIF1 PIGO PIK3R6 PISD PITPNB PKDCC PKP2 PLA2G4D PLAGL2 PLAUR PLCD3 PLCD4 PLEKHG3 PLEKHG4 PLEKHH1 PLEKHJ1 PLPP1 PLXNB3 PLXND1 POC1B POFUT1 POLDIP3 POLM POLR1H POLR3F POLR3H POU3F1 POU4F2 PPFIA4 PPIA PPP1R11 PPP1R2 PPP6R2 PRDM13 PRELID1 PRELID3B PRKAR1B PRPSAP1 PRR36 PSD PSMB8 PSMB9 PSMC5 PSMG3 PTCD1 PTPRB PUSL1 QRICH1 RAB1A RAB24 RAB32 RAB36 RALGAPA1 RAPGEFL1 RASGRF1 RASSF1 RBBP7 RBM45 RCL1 RD3 REEP4 RELA REPS2 RETREG3 RGMA RHCG RHOBTB2 RHOF RILP RIMKLB RIPK4 RNF32 RPIA RPLP1 RPS28 RRS1 RSPH9 RUFY1 RYR1 S100A2 SAMD14 SAXO2 SCAMP3 SCCPDH SCD5 SCFD2 SCUBE3 SCYL1 SEPTIN5 SF3A3 SH2D3C SHANK1 SHD SIRT6 SKAP2 SKIL SKOR2 SLC12A5 SLC16A5 SLC16A7 SLC17A8 SLC22A23 SLC25A24 SLC25A33 SLC25A36 SLC26A8 SLC27A4 SLC2A8 SLC35A5 SLC35B3 SLC37A1 SLC38A5 SLC44A1 SLC61A1 SLC67A2 SLC9A1 SLC9A5 SLC9A7 SLMAP SLU7 SMC6 SMG6 SNX33 SORL1 SOX30 SPAG1 SPAG6 SPIRE2 SPNS1 SPTBN5 SRPRA SRSF6 SSU72 ST3GAL4 STARD4 STARD7 STAT6 STIM1 STK32C STT3B STX1B SULF2 SUSD6 SYCP3 SYN1 SYS1 SYTL3 SZT2 TACR3 TADA1 TAF1C TAF4B TAP1 TATDN3 TC2N TCTN2 TEDC2 TERF1 TERT TESK2 TEX55 TGFBR1 THAP9 THRB TIMM10B TIPE2 TLE6 TMED1 TMED4 TMEM132E TMEM140 TMEM145 TMEM163 TMEM208 TMEM214 TMEM40 TMEM62 TNFRSF18 TNFRSF25 TNK2 TOMM70 TPP2 TPRA1 TRAPPC5 TRAPPC8 TREX1 TRIM4 TRIM44 TRIM65 TRMT1 TRMT6 TRMU TSC22D2 TSKU TSPAN33 TSPYL2 TSTD2 TTC17 TTC4 TTLL12 TUBA1B TUBB4B TUBG1 TUBGCP6 TUSC2 UBAP2L UBE2J2 UBFD1 UBR7 UGGT2 UPK2 UROD USH1G USP19 USP36 USP43 VAT1L VDAC2 VIL1 VMA21 VSIG10 VWA1 VWC2 VWCE WBP1 WBP11 WDFY3 WDR27 WDR45B WDTC1 WNT7A WWC3 XPO6 XRCC2 XRN2 ZACN ZBTB12 ZBTB48 ZC3H14 ZC3H7A ZC3HAV1 ZDHHC16 ZDHHC24 ZDHHC7 ZFAND2A ZFAND2B ZFAND4 ZFYVE16 ZIC2 ZIC3 ZIC4 ZNF18 ZNF263 ZNF346 ZNF496 ZNF653 ZNF821 ZSWIM4 ZSWIM8

Column: Data_Sheet_1.xlsx-Table_S6-Unnamed_2
Caption: in the ETEC F4ac infected samples, and 15,799 (33.66%) in the uninfected control samples (**Table S1**)  Click here for additional data file
Genes (457): ABCA1 ABCA3 ACAN ACRV1 ACTA1 ADAMTS1 ADIPOQ ADRA2A AGBL3 AHCY AK5 AKR1C4 AKR1C8 ALB ALOX5AP AMHR2 AMPD1 ANGPT2 ANK3 ANO5 ANXA13 AOC1 AP3M1 APBB3 APOE APOL3 AQP10 ARHGAP11A ARHGEF25 ARID5B ARPP21 AS3MT ASAP3 ASF1B ASPM ATP5F1C ATP9A AURKA AURKB AVPR2 B3GALT1 BAALC BAG3 BCDIN3D BGLAP BIRC5 BLM BORA BRCA1 BST2 BTG2 C1QTNF2 C1S C4BPA C5 C5AR1 CASP10 CCER1 CCK CCL19 CCL20 CCN1 CCN2 CCNB1 CCNB2 CCNE1 CCNF CCR1 CCR5 CD300LG CD46 CD48 CD82 CDC20 CDC42BPA CDC45 CDCA3 CDCA7 CDH13 CDK1 CDKN2A CDKN3 CDS1 CELA2A CENPA CENPF CENPI CENPN CEP128 CEP152 CEP170 CEP55 CFAP65 CHAC2 CHEK1 CHEK2 CHGB CHIT1 CIAO2A CILP CIP2A CIT CKM CLDN8 CLDN9 CLPS CLSPN CMYA5 CNNM2 CNTN5 COL12A1 COL5A1 COL5A2 COL6A3 COMMD3 COMTD1 COPG2 COX7A1 CPT1B CREB3L4 CRNN CRYAB CSN3 CSRNP1 CXCL2 CXCL8 CYBRD1 DBI DBX2 DCT DDIT3 DDX17 DENND2D DEPDC1B DESI2 DHCR24 DHFR DIO3 DLGAP5 DLK2 DNASE2 DOK2 DPYD DSCC1 DTD1 DYNC2H1 DYNLT4 E2F8 EDN1 EGR1 EMP1 ENC1 ENPEP ERMP1 ESPL1 ESR1 ETV1 EYA4 F12 FAM131C FAM20A FAM219A FANCI FASN FCGR2B FFAR1 FGFR1 FGFR2 FGFR4 FKBP10 FLRT2 FLT1 FOS FPGT FRRS1 FUNDC2 FUT2 FZD3 GADD45G GALNT15 GCAT GCOM1 GCSAM GDPD2 GGT7 GHR GLO1 GNRH1 GPBP1 GPCPD1 GPNMB GPX1 GPX2 GPX3 GPX6 GSC GUCA2B H2AC7 HBEGF HCLS1 HJURP HMGB2 HP HPD HRNR HSD11B2 ICMT IFRD1 IGFBP6 IL12A IL1RN IL6 INCENP INPP5J IQGAP2 ISLR IVL IVNS1ABP JAK3 JPH4 KBTBD7 KCNIP4 KCTD17 KIF11 KIF12 KIF15 KIF18A KIF20A KIF22 KIF23 KIF24 KIF4A KIFC1 KLF5 KRT4 LAG3 LCK LEAP2 LEF1 LGALS7 LINGO1 LRATD1 LRFN2 LRFN5 LRRC41 LRRC42 LTA LURAP1L LYZ MAP3K5 MASP1 MCL1 MCM3 MCM4 MDFI MEST METAP1D METTL27 MGAT4C MLN MMP19 MMP3 MMP9 MND1 MT-CO1 MT-ND1 MT-ND2 MT-ND6 MT1A MTBP MTFR2 MTHFR MX2 MYBL2 MYH1 MYL1 MYLK MYOT NCAPH NDC80 NEDD4 NEIL3 NEK2 NFATC1 NHEJ1 NMB NPM1 NPPB NR4A2 NTM NUDT12 NUP205 OGT OLFML3 OPRL1 OTUB2 P3H4 PABPN1 PAFAH2 PALM PARP11 PARPBP PBK PCLAF PCNA PCOLCE2 PDE6D PDK1 PDZK1 PELI1 PFDN4 PGF PHTF1 PIGR PKMYT1 PLA2G3 PLCD4 PLK1 PLK2 PLK3 PLK4 PMEL PMEPA1 PTGER3 PTTG1 PWWP3B QDPR RAD51 RAD51AP1 RAD54B RAD54L RAP1A RASAL2 RBP7 RECQL4 RGCC RGL2 RGS16 RND3 RNF32 RPL12 RPL23 RPL27A RPL32 RPL3L RPS19 RPS23 RRAD RREB1 RTN2 S100A8 S100A9 SAMD9 SAT1 SBF1 SCN2A SDC2 SERPINA7 SETD3 SGO1 SGO2 SH2B3 SHCBP1 SHMT2 SIM1 SIT1 SLA2 SLC10A7 SLC12A3 SLC17A4 SLC22A1 SLC22A4 SLC24A2 SLC25A25 SLC25A27 SLC26A6 SLC27A3 SLC29A1 SLC30A1 SLC38A2 SLC39A8 SLPI SMC4 SMPD3 SNRPA1 SPAG5 SPC25 SPDL1 SRRM4 SRSF5 ST6GAL1 ST8SIA4 STAR STMN1 STMN2 STMN3 STOML3 STXBP6 SYTL3 TACC3 TBX3 TCF19 TCTN1 TDP1 TDRD10 TEX10 TFRC TGFB2 THNSL1 TLN1 TLR4 TLR9 TMED7 TMEM260 TMEM68 TNC TNFAIP3 TNNT1 TNP2 TPK1 TPM1 TPO TPX2 TRA2B TRIM32 TRIM37 TSC22D3 TSTD1 TTF2 TTI1 TTN TXNRD1 UHRF1 UPK2 UROC1 VCAM1 VIPR1 VPS13B VTI1A WDR76 XPNPEP2 YARS2 YPEL1 ZBTB26 ZC4H2 ZFYVE26 ZMYM4 ZNF318 ZNF331 ZNF367 ZNF462 ZNF565 ZNF574 ZNF608 ZNF684 ZNF76 ZUP1

Column: Data_Sheet_1.xlsx-Table_S7-Unnamed_3
Caption: in the ETEC F4ac infected samples, and 15,799 (33.66%) in the uninfected control samples (**Table S1**)  Click here for additional data file
Genes (592): A2M ABCA12 ABCA3 ABCB1 ABCG2 ACAN ACTA1 ADAMTS1 ADGRA3 ADRA2A ADRA2B ADRB2 AFF1 AGBL3 AGL AKR1C4 AKR1C8 ALB ALG5 AMPD1 AMPD2 ANGPT2 ANGPTL4 ANK3 ANKRD22 ANO5 ANTXR2 AP2M1 APOBEC3F APOL3 AQP10 ARAP1 ARG2 ARHGAP11A ARHGAP30 ARID5B ARL14 ARL6IP5 ARPP21 AS3MT ASCL2 ASF1B ASPM ATP4B ATP9A AURKA AURKB B3GALNT2 B3GALT1 BAALC BCDIN3D BCL9 BDNF BGLAP BIN3 BIRC5 BLM BMP2 BMP3 BORA BRCA1 BST2 BTG2 C10orf88 C1QTNF2 C1S C3 C4BPA CA4 CASP10 CBR1 CCDC18 CCER1 CCK CCL19 CCL2 CCL20 CCN1 CCNB1 CCNB2 CCNE1 CCNF CCPG1 CCR1 CCR5 CD274 CD46 CD48 CDC20 CDC25C CDC42BPA CDC45 CDCA3 CDCA7 CDHR4 CDK1 CDK5R1 CDKN3 CDO1 CELA2A CELSR3 CENPA CENPF CENPM CENPN CEP152 CEP170 CEP55 CFAP65 CFTR CHD3 CHD6 CHEK2 CHGB CHI3L1 CIAO2A CIITA CIT CKM CLDN3 CLEC2D CLSPN CLU CMYA5 CNNM2 CNTN5 COL12A1 COL5A1 COL5A2 COLEC10 COMMD3 COMTD1 COPG2 COPS6 COX6A1 COX7A1 CP CPNE9 CPT1B CRISP3 CRYAB CSF2 CSF3 CSGALNACT2 CSN1S1 CSN3 CXCL10 CXCL2 CXCL8 CYBRD1 CYCS CYP26A1 CYP7A1 DBI DBX2 DCT DDIT3 DDO DEF6 DEFB1 DENND2D DESI2 DHCR24 DHFR DHX57 DHX58 DKK1 DLGAP5 DLK2 DNAH1 DNASE2 DOCK4 DOK2 DPP4 DPT DPYD DSCC1 DYNC2H1 DYNLT4 E2F8 EDN1 EDN3 EFNB2 EHF EIF2AK2 EMP1 ENC1 ENO3 ENO4 EPAS1 ESPL1 ETV1 FAM131C FAM20A FASN FCGR2B FGFR1 FGFR2 FGFR4 FGL2 FKBP10 FLNA FLRT2 FLT1 FOS FUNDC2 FUT2 FZD3 GADD45A GADD45G GAL3ST4 GALNT15 GALP GBP1 GBP4 GCAT GCOM1 GCSAM GDF9 GDPD2 GGT1 GHR GJB5 GLO1 GNG5 GP9 GPBP1 GPNMB GPR4 GPT GPX1 GPX2 GPX3 GPX6 GUCA2B H2AC7 H3-3A HBEGF HCAR2 HEG1 HJURP HKDC1 HMGB2 HNF1B HP HPD HSD11B2 HUS1 IFI44 IFIH1 IFIT1 IFIT2 IFIT3 IGF2 IGFBP6 IL12A IL17F IL19 IL1A IL1RN IL6 INCENP INPP4B INPP5J IRF1 IRF2 ISG15 ISLR ITGA5 ITGB8 ITPKC IVL IVNS1ABP JAK3 JPH4 KCNIP4 KCNN4 KHDRBS3 KIF11 KIF12 KIF15 KIF18A KIF20A KIF22 KIF23 KIF4A KIFC1 KLHL2 KRT4 LCK LEF1 LHB LIF LINGO1 LIPM LMAN2L LRATD1 LRFN5 LTA LTB LURAP1L MAP3K5 MASP1 MC3R MCM3 MCM4 MDFI MDGA1 MED23 MEF2C MELK MEST METAP1D METTL27 MFSD2A MGAT4C MGST1 MICAL3 MLN MMP15 MMP19 MMP7 MMP9 MND1 MPZL1 MSX1 MT-CO1 MT-ND1 MT-ND2 MT1A MTBP MTFR2 MTNR1A MUC13 MUC4 MX1 MX2 MYB MYBL2 MYC MYL1 MYL6B MYLK MYOT NCAPH NCOA7 NDC80 NDUFB8 NEDD4 NEIL3 NEK2 NEUROD1 NFKBIA NGB NLRC3 NPM1 NPM2 NPPB NR2F2 NUDT12 NUP205 OAS1 OAS2 OASL OGT OLFML3 OPALIN OPRL1 OTUB2 P3H4 P4HA1 PAFAH2 PAG1 PAK6 PALM PAX5 PBK PC PCDH15 PCLAF PCNA PCOLCE2 PDE3A PDK4 PDZK1 PDZRN4 PEBP4 PGLYRP2 PHTF1 PIF1 PIGR PIM1 PITPNC1 PKMYT1 PLA2G3 PLAA PLAU PLCD4 PLK1 PLK2 PLK4 PLXDC2 PM20D2 PMAIP1 PMEL PMEPA1 PML PNLIPRP1 POLR3H POPDC1 POSTN PPARD PPIL6 PRDM1 PRM1 PRM2 PTGS2 PTTG1 PWWP3B PYROXD2 QDPR RAD51 RAD51AP1 RAD54B RAD54L RAMP3 RASAL2 RECQL4 RGCC RHBG RHCG RHOV RIBC2 RIGI RNASEL RND3 RPL10L RPL27A RPL3L RPS19 RPS23 RRAD RTP4 RUNX3 S100A8 S100A9 SAT1 SBF1 SCARF2 SCG2 SCN2A SCT SDC2 SEC23A SERPINA7 SERPINB5 SETD3 SETDB2 SGO1 SGO2 SGSM1 SH2B3 SHCBP1 SHMT2 SIM1 SIPA1L2 SLA2 SLC10A7 SLC12A3 SLC12A6 SLC17A4 SLC1A4 SLC22A4 SLC23A1 SLC24A2 SLC25A27 SLC26A6 SLC29A1 SLC2A3 SLC35A1 SLC38A2 SLC39A5 SLC39A8 SLC41A2 SLC7A8 SLITRK6 SMPX SNCG SNRPA SNTA1 SNX1 SOCS3 SORBS2 SOX9 SPAG5 SPATA13 SPATA2 SPC25 SPDL1 SRSF5 ST8SIA4 STAR STAT1 STAT2 STK17B STK39 STMN1 STMN2 STMN3 STOML3 STXBP6 SULF1 SULT1E1 SYCP2L SYNDIG1 TACC3 TAF4B TAP1 TBX3 TCF19 TCTN1 TDRD10 TENT5C TEX10 TFF1 TFRC TG TGFB2 THNSL1 TLN1 TMED7 TMEM260 TMEM68 TNC TNF TNFAIP3 TNFSF10 TNIP3 TNNC1 TNNT1 TNP2 TPK1 TPM1 TPX2 TRA2B TRAF3IP3 TRANK1 TRIM32 TRIM37 TRIM38 TRIM55 TRPC1 TRPM6 TSC22D3 TSPAN7 TSTD1 TTI1 TUBA3D TXNIP U2AF1 UBD UBE2Q1 UHRF1 UNC45B UPK2 UPK3A UROC1 USP18 VCAM1 VIPR1 VPS13B VPS8 VRK3 VTI1A VTN YPEL1 ZBP1 ZBTB26 ZC4H2 ZFHX2 ZFYVE26 ZMIZ1 ZMYM4 ZNF26 ZNF331 ZNF367 ZNF462 ZNF565 ZNF608 ZNF839 ZSWIM3 ZUP1

Column: fcimb-10-00250.nxml--Gene_symbol
Caption: gene promoters is usually involved in inhibiting the expression of the corresponding genes (Jones, **2**)  List of differentially methylated and expressed genes in ETEC F4ac infected IPEC-J2 cellsGPTCNNM2AVPI1RHCGNCOR2NUF2MTNR1AMAP3K21PAK6MPZL1
Genes (10): AVPI1 CNNM2 GPT MAP3K21 MPZL1 MTNR1A NCOR2 NUF2 PAK6 RHCG
